Paper: PMC7402845
Gene lists read by software from the paper's tables and supplementary files (Rummagene). Names were converted to human gene symbols, whatever the organism studied; row order is not kept.

Column: CAM4-9-5587-s007.doc-0-Gene
Caption: Eurofins, Bangalore, India. The primer sequences for the genes tested are given in Table **S1**  Supplementary Material  Click here for additional data file
Genes (12): CXCR4, GREB1, TFF1, GATA3, RPLP0, ESR1, BTG2, CDK19, LAMP3, ACTB, BIRC3, PUM1
